Gene lists read by software from the paper's tables and supplementary files (Rummagene). Names were converted to human gene symbols, whatever the organism studied; row order is not kept.

Genes (12): ACHE ADAM10 APBB1 APH1B APOE APP BACE1 CALM1 CDK5 CHRM1 CHRM3 CYCS
Column: entropy-23-01365.nxml--Gene
Caption: The common genes between the above two algorithms as final essential genes of AD (**Table 7**)  Predicted essential genes for ADWNT11WNT16WNT2WNT2BWNT3WNT3AWNT4WNT5AWNT5BWNT6WNT7AXBP1

Genes (12): DVL2 EPHB2 GNAQ GRIN1 GRIN2A GRIN2B GSK3B HRAS IDE IKBKB IL1A IL1B
Column: entropy-23-01365.nxml--Gene_1
Caption: The common genes between the above two algorithms as final essential genes of AD (**Table 7**)  Predicted essential genes for ADWNT11WNT16WNT2WNT2BWNT3WNT3AWNT4WNT5AWNT5BWNT6WNT7AXBP1

Genes (12): ITPR1 KLC1 LILRB2 LRP1 MAP2K1 MAP2K2 MAPK1 MAPK10 MAPK3 MAPK9 MAPT NOS2
Column: entropy-23-01365.nxml--Gene_2
Caption: The common genes between the above two algorithms as final essential genes of AD (**Table 7**)  Predicted essential genes for ADWNT11WNT16WNT2WNT2BWNT3WNT3AWNT4WNT5AWNT5BWNT6WNT7AXBP1

Genes (12): NOX1 NOX4 NRAS PPP3R1 PSEN1 PTGS2 RELA SIRT1 UCHL1 UQCRB WNT1 WNT10B
Column: entropy-23-01365.nxml--Gene_3
Caption: The common genes between the above two algorithms as final essential genes of AD (**Table 7**)  Predicted essential genes for ADWNT11WNT16WNT2WNT2BWNT3WNT3AWNT4WNT5AWNT5BWNT6WNT7AXBP1

Genes (12): WNT11 WNT16 WNT2 WNT2B WNT3 WNT3A WNT4 WNT5A WNT5B WNT6 WNT7A XBP1
Column: entropy-23-01365.nxml--Gene_4
Caption: The common genes between the above two algorithms as final essential genes of AD (**Table 7**)  Predicted essential genes for ADWNT11WNT16WNT2WNT2BWNT3WNT3AWNT4WNT5AWNT5BWNT6WNT7AXBP1

Paper: PMC8535014
